Source: Rummagene, which extracts columns of genes from supplementary tables. Genes are given as human symbols even where the study used another organism, and not in the table's order.

Genes (9): C11orf21, EFHD2, ENO1, LRRFIP2, MACF1, PLA2G4C, PSMB9, RAD52, RITA1
Column: 41467_2025_Article_62459.nxml-Table_2-Gene_name

Genes (6): LRRFIP2, MRPL49, PARPBP, PLA2G4C, SLC35B4, UNC13A
Column: 41467_2025_Article_62459.nxml-Table_3-Gene_Name; 41467_2025_62459_MOESM3_ESM.xlsx-ST8_dis_rep_cate_pooling-Supplementary_Data_8_Gene-centric_analysis_by_pooling_masks_using_the_data_in_the_discovery_phase; 41467_2025_62459_MOESM5_ESM.pdf-0-Gene_Symbol; 41467_2025_62459_MOESM5_ESM.pdf-3-Unnamed_0

Genes (17): ACVR1B, CEP72, CLDN18, CLPTM1L, DCBLD1, ERCC6, FOXP4, GOPC, KPNA5, P3H2, ROS1, RSPH4A, RWDD1, TAP1, TP63, TPPP, TPRG1
Column: 41467_2025_62459_MOESM3_ESM.xlsx-ST3_TWAS-Supplementary_Data_3_The_TWAS_results_for_lung_cancer; 41467_2025_62459_MOESM3_ESM.xlsx-ST3_TWAS-Unnamed_1

Genes (29): ACVR1B, C11orf21, CEP72, CLDN18, CLPTM1L, DCBLD1, EFHD2, ENO1, ERCC6, FOXP4, GOPC, KPNA5, LRRFIP2, MACF1, MRPL49, P3H2, PARPBP, PLA2G4C, PSMB9, RAD52, RITA1, ROS1, RSPH4A, RWDD1, SLC35B4, TAP1, TP63, TPPP, TPRG1
Column: 41467_2025_62459_MOESM3_ESM.xlsx-ST4_DGE-Supplementary_Data_4_The_differential_gene_expression_DGE_analysis_results_for_lung_cancer_tumor_v_s_normal; 41467_2025_62459_MOESM3_ESM.xlsx-ST4_DGE-Unnamed_1

Genes (101): ABHD17C, ACAT2, ADGRL4, AKAP8L, AMIGO1, ASAP1, ATOSB, AUTS2, BTN2A1, C11orf21, CAMK2D, CDH16, CHML, CHRNA9, CMKLR1, CNTLN, CNTRL, CREBZF, CSRNP2, CST1, DCHS2, DIP2A, DKK3, ECT2, EFHD2, ENO1, FAM219B, FAM32A, FAT4, FBN2, FBXO28, FMN1, HDAC4, HOXA2, HSH2D, HYAL4, IGF1, INSR, KCNIP3, KDM4E, KLHDC9, KRT33A, LCP1, LRP12, LRRFIP2, MACF1, MATN1, MCF2L, MEA1, MMP16, MRPL22, MRPS26, MTERF4, NAP1L1, NECTIN4, NUP210, NUP37, OLIG2, OR51I2, PADI3, PARP2, PCED1A, PCGF1, PDE4B, PDGFD, PEDS1, PIK3R5, PIWIL2, PLA2G4C, PPP1R17, PPP4R3A, PRPF39, PSMB9, PTPRA, RAD52, RERE, RITA1, RNF146, RUSC2, SAMD8, SLC35B4, SLC35F3, SLC5A1, SLC5A7, SMPD4, SNCAIP, SNED1, SPAM1, SPSB2, STK4, TMEM17, TSPAN32, ULBP2, UNC13A, USP47, VPS13D, VPS53, XAB2, ZC3H13, ZFR, ZNF280A
Column: 41467_2025_62459_MOESM3_ESM.xlsx-ST5_match_cate_all-Supplementary_Data_5_Discovery_and_replication_matched_category_of_rare_variant-based_gene-centric_analysis_for_NSCLC; 41467_2025_62459_MOESM3_ESM.xlsx-ST5_match_cate_all-Unnamed_4

Genes (141): ABHD17C, ACAT2, ADGRL4, AIFM3, AKAP8L, ALDH1L1, AMIGO1, ASAP1, ASTL, ATOSB, ATP5F1D, AUTS2, BATF3, BTN2A1, C11orf21, CALCR, CAMK2D, CASKIN1, CATSPERG, CDH16, CELF1, CHML, CHRNA9, CMKLR1, CNTLN, CNTRL, COL16A1, COL22A1, COQ7, CREBZF, CRYBB2, CSRNP2, CST1, CXCR2, DCHS2, DIP2A, DKK3, DNAI7, ECT2, EFHD2, ENO1, FAM219B, FAM32A, FAT4, FBN2, FBXO28, FGFR1OP2, FMN1, GUCY2D, HARS2, HDAC4, HDHD5, HOXA2, HSH2D, HYAL4, IFRD1, IGF1, INSR, JPH3, KCNIP1, KCNIP3, KDM4E, KLHDC9, KRT33A, LCP1, LHFPL7, LRP12, LRRFIP2, LRRTM3, MACF1, MATN1, MCF2L, MEA1, MMP16, MMP8, MPDZ, MRPL22, MRPL49, MRPS26, MTERF4, MYCN, NAP1L1, NECTIN4, NEU1, NUP210, NUP37, PADI3, PARP2, PARPBP, PCED1A, PDE4B, PDGFD, PEDS1, PI4KA, PIK3R5, PIWIL2, PLA2G4C, PPP1R17, PPP4R3A, PRPF39, PSMB9, PTPRA, RABGGTB, RAD52, RERE, RNF146, RUSC2, SAMD8, SIM2, SLC35B4, SLC35F3, SLC46A2, SLC52A1, SLC5A1, SLC5A7, SMIM21, SMPD4, SNCAIP, SNED1, SPAM1, SPSB2, STK4, TICRR, TMEM17, TNK1, TSPAN32, UBTD2, ULBP2, UNC13A, USP47, VDAC3, VPS13D, VPS16, VPS53, XAB2, XPR1, ZC3H13, ZC3HAV1L, ZFR, ZNF280A, ZNF415
Column: 41467_2025_62459_MOESM3_ESM.xlsx-ST6_cross_cate_all-Supplementary_Data_6_Discovery_and_replication_cross_category_of_rare_variant-based_gene-centric_analysis_for_NSCLC

Genes (142): ABHD17C, ACAT2, ADGRL4, AIFM3, AKAP8L, ALDH1L1, AMIGO1, ASAP1, ASTL, ATOSB, ATP5F1D, AUTS2, BATF3, BTN2A1, C11orf21, CALCR, CAMK2D, CASKIN1, CATSPERG, CDH16, CELF1, CHML, CHRNA9, CMKLR1, CNTLN, CNTRL, COL16A1, COL22A1, COQ7, CREBZF, CRYBB2, CSRNP2, CST1, CXCR2, DCHS2, DIP2A, DKK3, DNAI7, DUSP13B, ECT2, EFHD2, ENO1, FAM219B, FAM32A, FAT4, FBN2, FBXO28, FGFR1OP2, FMN1, GUCY2D, HARS2, HDAC4, HDHD5, HOXA2, HSH2D, HYAL4, IFRD1, IGF1, INSR, JPH3, KCNIP1, KCNIP3, KDM4E, KLHDC9, KRT33A, LCP1, LHFPL7, LRP12, LRRFIP2, LRRTM3, MACF1, MATN1, MCF2L, MEA1, MMP16, MMP8, MPDZ, MRPL22, MRPL49, MRPS26, MTERF4, MYCN, NAP1L1, NECTIN4, NEU1, NUP210, NUP37, PADI3, PARP2, PARPBP, PCED1A, PDE4B, PDGFD, PEDS1, PI4KA, PIK3R5, PIWIL2, PLA2G4C, PPP1R17, PPP4R3A, PRPF39, PSMB9, PTPRA, RABGGTB, RAD52, RERE, RNF146, RUSC2, SAMD8, SIM2, SLC35B4, SLC35F3, SLC46A2, SLC52A1, SLC5A1, SLC5A7, SMIM21, SMPD4, SNCAIP, SNED1, SPAM1, SPSB2, STK4, TICRR, TMEM17, TNK1, TSPAN32, UBTD2, ULBP2, UNC13A, USP47, VDAC3, VPS13D, VPS16, VPS53, XAB2, XPR1, ZC3H13, ZC3HAV1L, ZFR, ZNF280A, ZNF415
Column: 41467_2025_62459_MOESM3_ESM.xlsx-ST6_cross_cate_all-Unnamed_4

Genes (13): ATM, BRCA2, CHEK2, ERCC6, FANCA, FANCM, GEN1, MPG, MRE11, NBN, RAD50, RAD51D, WRN
Column: 41467_2025_62459_MOESM3_ESM.xlsx-ST9_replication_Shen-Supplementary_Data_9_Replication_of_rare_variant-based_gene_centric_analysis_from_Wang_et_al; 41467_2025_62459_MOESM3_ESM.xlsx-ST9_replication_Shen-Unnamed_1

Genes (16): AUTS2, BTBD8, C1orf167, CD53, CPLX2, CRYBB2, HOXA2, LETM1, MYO5B, NBN, OR51I2, RAP1GDS1, SIM2, SLC35B4, STON1-GTF2A1L, VDAC3
Column: 41467_2025_62459_MOESM3_ESM.xlsx-ST11_stratified_smoking-Supplementary_Data_11_STAAR-O-based_stratified_smoking_analysis_for_lung_cancer

Genes (7): C11orf21, EFHD2, ENO1, LRRFIP2, PLA2G4C, PSMB9, RITA1
Column: 41467_2025_62459_MOESM3_ESM.xlsx-ST13_snv_annotation_matched_cat-Unnamed_1

Genes (153): AFF1, ASCL1, ATF2, ATF3, BATF, BATF3, BCL11A, BCL3, BCLAF1, BHLHE40, BRD4, BRD9, CBFB, CBX5, CDK9, CEBPA, CEBPB, CHD1, CHD2, CIITA, CREB1, CTCF, CUX1, DRAP1, E2F1, E2F4, E2F6, EBF1, EED, EGR1, EHF, ELF1, ELK1, EP300, ERG, ESRRA, ETS1, ETV6, EZH2, FLI1, FOS, FOSL2, FOXA1, FOXA2, FOXM1, GABPA, GATA2, GATA3, GATA4, GLI2, GRIP1, H2AZ1, HDAC1, HDGF, HES2, HMG20A, HSF1, IKZF1, IRF3, IRF4, JMJD1C, JUN, JUNB, KDM1A, KDM2B, KMT2A, LEO1, LYL1, MAZ, MED1, MEF2A, MEF2C, MEIS1, METTL14, MLLT1, MLLT3, MTA2, MTA3, MYB, MYC, NBN, NEUROD1, NFATC1, NFE2, NFIC, NFKB1, NFYA, NFYB, NIPBL, NKX2-1, NOTCH1, NR3C1, PAF1, PAX5, PML, POLR2A, POU2F2, RCOR1, REL, RELA, RELB, REST, RFX5, RUNX1, RUNX3, RXRA, SETD1A, SIN3A, SIX5, SKI, SMAD3, SMAD4, SMAD5, SMC1A, SMC3, SP1, SPDEF, SPI1, SREBF1, SRF, STAG1, STAT1, STAT3, STAT5A, SUPT5H, SUZ12, TAF1, TAL1, TARDBP, TBL1XR1, TBP, TBX21, TCF12, TCF3, TCF7L1, TEAD4, TLX1, TP53, TRIM22, TSC22D4, TTF1, USF1, USF2, VDR, WRNIP1, YY1, ZBED1, ZBTB2, ZBTB33, ZBTB40, ZEB1, ZNF384, ZNF597
Column: 41467_2025_62459_MOESM3_ESM.xlsx-ST13_snv_annotation_matched_cat-Unnamed_39

Genes (119): ATF2, ATF3, BATF, BCL11A, BCL3, BCLAF1, BHLHE40, BRD4, CBFB, CBX5, CDK9, CEBPA, CEBPB, CHD1, CHD2, CREB1, CTCF, CUX1, E2F4, E2F6, EBF1, EED, EGR1, ELF1, ELK1, EP300, ERG, ESRRA, ETS1, ETV6, FOSL2, FOXA1, FOXA2, FOXM1, GABPA, GATA2, GATA3, GLI2, H2AZ1, HDAC1, HDGF, HSF1, IKZF1, IRF4, JMJD1C, JUN, JUNB, KDM2B, KMT2A, LYL1, MAZ, MED1, MEF2A, MEF2C, MLLT1, MTA2, MTA3, MYC, NBN, NFATC1, NFE2, NFIC, NFKB1, NFYB, NKX2-1, NOTCH1, NR3C1, PAX5, PML, POLR2A, POU2F2, RCOR1, REL, RELA, RELB, REST, RFX5, RUNX1, RUNX3, RXRA, SIN3A, SIX5, SMAD3, SMAD4, SMAD5, SMC1A, SMC3, SP1, SPI1, SREBF1, SRF, STAG1, STAT1, STAT3, STAT5A, SUPT5H, SUZ12, TAF1, TARDBP, TBL1XR1, TBP, TBX21, TCF12, TCF7L1, TEAD4, TP53, TRIM22, TTF1, USF1, USF2, VDR, WRNIP1, YY1, ZBED1, ZBTB2, ZBTB33, ZBTB40, ZNF384, ZNF597
Column: 41467_2025_62459_MOESM3_ESM.xlsx-ST14_snv_annotation_cross_cat-Unnamed_39

Genes (5): ACAT2, AIFM3, AKAP8, ALDH1A1, CYRIB
Column: 41467_2025_62459_MOESM5_ESM.pdf-2-ACAT2

Paper: PMC12335547
